Gene lists read by software from the paper's tables and supplementary files (Rummagene). Names were converted to human gene symbols, whatever the organism studied; row order is not kept.

Genes (9): NDUFS8, NEMF, PAPOLA, RHOB, SCD, SEC16A, SERPINF2, SLC35A3, TUBD1
Column: 13293_2024_588_MOESM3_ESM.xlsx-female_blood-Unnamed_161

Genes (9): NEK3, PEX5L, PHF3, PTGIS, SCAF11, SPIN1, SRSF2, TNRC6A, ZBTB5
Column: 13293_2024_588_MOESM3_ESM.xlsx-female_blood-Unnamed_162

Genes (9): CBFB, DDX21, GDE1, HELZ, HNRNPA0, KCTD11, OAZ1, SMARCD2, SMUG1
Column: 13293_2024_588_MOESM3_ESM.xlsx-female_blood-Unnamed_163

Genes (9): DGCR2, EMCN, FSTL1, LRSAM1, MPRIP, ORC6, SERPINA1, SLC33A1, SON
Column: 13293_2024_588_MOESM3_ESM.xlsx-female_blood-Unnamed_164

Genes (9): AKAP11, CELSR2, CYCS, PI4KB, PLCXD3, POLA2, SOX9, TSPAN3, VAPA
Column: 13293_2024_588_MOESM3_ESM.xlsx-female_blood-Unnamed_165

Genes (9): ACTR1B, CCT5, HES2, PKM, POU2F3, QKI, QTMAN, SOX11, TTYH3
Column: 13293_2024_588_MOESM3_ESM.xlsx-female_blood-Unnamed_166

Genes (9): AKAP12, ANK2, NOL11, PPP1R10, STK38L, TAF4, TDRD6, TRAP1, TRPM7
Column: 13293_2024_588_MOESM3_ESM.xlsx-female_blood-Unnamed_167

Genes (9): MYCBP2, PIGG, PPP4C, SATB2, SLC25A13, SUSD5, TBCA, UBE3C, ZBTB16
Column: 13293_2024_588_MOESM3_ESM.xlsx-female_blood-Unnamed_168

Genes (9): DKK3, MTMR10, PRKAA2, RAPGEF2, RCL1, SMG5, TNRC6B, TOR1AIP1, TPR
Column: 13293_2024_588_MOESM3_ESM.xlsx-female_blood-Unnamed_169

Genes (9): AP1B1, ARL5A, CCT3, DUSP28, KDM6B, MAML1, PRKAB2, RHBDL2, RNF41
Column: 13293_2024_588_MOESM3_ESM.xlsx-female_blood-Unnamed_170

Genes (9): AREL1, ARHGDIA, ARL6IP1, FAM110A, MAP2K2, NARF, PIGX, PSME3, TSPYL1
Column: 13293_2024_588_MOESM3_ESM.xlsx-female_blood-Unnamed_171

Genes (9): BCL9, HELZ, NEURL1B, NUP210, PTCD3, RPL28, SLC75A1, TIMM10B, UPP1
Column: 13293_2024_588_MOESM3_ESM.xlsx-female_blood-Unnamed_172

Genes (9): CFAP263, EIF4H, OGFOD1, RBM12, RPRD2, SHMT2, ZFP36L1, ZMPSTE24, ZNF619
Column: 13293_2024_588_MOESM3_ESM.xlsx-female_blood-Unnamed_173

Genes (9): CALM3, EEF2K, ELP2, HEY1, PPP1R3G, SKI, SLC25A13, STAG1, XPO1
Column: 13293_2024_588_MOESM3_ESM.xlsx-female_blood-Unnamed_174

Genes (9): CALR, CBX6, CWC27, EHD4, GDF11, NUDT16, QRSL1, SLC1A5, ZNF85
Column: 13293_2024_588_MOESM3_ESM.xlsx-female_blood-Unnamed_175

Genes (9): CD47, HNRNPR, MRPS16, PI4K2B, SLBP, SMARCD2, SRRM2, TECPR2, ZNF267
Column: 13293_2024_588_MOESM3_ESM.xlsx-female_blood-Unnamed_176

Genes (9): ABHD17B, CDR2, DCAF7, DEK, NAGK, NUP62, SHISA6, SNAI1, TNIP1
Column: 13293_2024_588_MOESM3_ESM.xlsx-female_blood-Unnamed_177

Genes (9): ANAPC10, CFL1, HSD17B12, KAT6A, LRIG1, SEMA3E, SNTA1, TUBA1B, WDR12
Column: 13293_2024_588_MOESM3_ESM.xlsx-female_blood-Unnamed_178

Genes (9): AP1S1, CAPN15, DLC1, FXR1, GLCE, HYOU1, PRR11, TACO1, TMEM178B
Column: 13293_2024_588_MOESM3_ESM.xlsx-female_blood-Unnamed_179

Genes (9): A1CF, ANKRD17, CDIPT, DAG1, ENC1, LRIF1, RSRC1, SON, TBL3
Column: 13293_2024_588_MOESM3_ESM.xlsx-female_blood-Unnamed_180

Genes (9): ADCY5, ANGPT4, ARIH2, B3GNT2, BDP1, DBN1, DGKD, PPP1R14B, SOX11
Column: 13293_2024_588_MOESM3_ESM.xlsx-female_blood-Unnamed_181

Genes (9): CRLF3, CYB5R3, KLHL7, SEC23A, SEMA4G, SRF, STAG2, STC2, TIMM13
Column: 13293_2024_588_MOESM3_ESM.xlsx-female_blood-Unnamed_182

Genes (9): ALG1, DMPK, EIF3A, KCNQ3, LRRC41, MAP3K2, STAU2, TAF1, ZNF107
Column: 13293_2024_588_MOESM3_ESM.xlsx-female_blood-Unnamed_183

Genes (9): ANAPC7, DYNC1H1, EIF4G3, MAN1A2, PCDHA6, RNF146, SLC39A1, SYNCRIP, TARBP2
Column: 13293_2024_588_MOESM3_ESM.xlsx-female_blood-Unnamed_184

Genes (9): ANKFY1, DYNC1I1, MYBBP1A, SEC61A1, SPAG9, SPIB, TBCA, TCERG1, UGGT1
Column: 13293_2024_588_MOESM3_ESM.xlsx-female_blood-Unnamed_185

Genes (9): DDX17, DDX21, DSP, DUSP4, HNRNPA0, KIAA1191, NRBP1, PPP1R11, RAPGEF6
Column: 13293_2024_588_MOESM3_ESM.xlsx-female_blood-Unnamed_186

Genes (9): CDH8, CHERP, DUSP8, ERGIC1, GPN3, RSF1, SLC33A1, THY1, TOMM34
Column: 13293_2024_588_MOESM3_ESM.xlsx-female_blood-Unnamed_187

Genes (9): ARFGEF1, CCNI, CLK4, DNAJC27, EEF2, EPHX2, KLF10, SIX4, SOCS6
Column: 13293_2024_588_MOESM3_ESM.xlsx-female_blood-Unnamed_188

Genes (9): CCT7, EIF2S3, GTF3C4, KIAA1143, MAGEB4, MBD3, METAP2, TLE3, TNFRSF12A
Column: 13293_2024_588_MOESM3_ESM.xlsx-female_blood-Unnamed_189

Genes (9): BPNT2, CCSER2, CNOT8, EIF4A1, MAP3K2, MAVS, RAP2B, RER1, TM7SF2
Column: 13293_2024_588_MOESM3_ESM.xlsx-female_blood-Unnamed_190

Genes (9): CHPF2, DDX42, DENR, EIF4G1, GCC2, SETD5, TRIO, VAMP5, XPO5
Column: 13293_2024_588_MOESM3_ESM.xlsx-female_blood-Unnamed_191

Genes (9): EMD, HIF1AN, HRK, PGRMC1, PHF12, SKIC3, STK38, TMCO1, TSPYL1
Column: 13293_2024_588_MOESM3_ESM.xlsx-female_blood-Unnamed_192

Genes (9): CMAS, EIF5B, EP300, ETF1, KIAA1586, PAPOLA, SGTB, TUB, ZNF652
Column: 13293_2024_588_MOESM3_ESM.xlsx-female_blood-Unnamed_193

Genes (9): CSDE1, EIF5A2, FDXR, FNDC3A, GATAD1, QPCTL, SLC22A6, SMPDL3A, USP34
Column: 13293_2024_588_MOESM3_ESM.xlsx-female_blood-Unnamed_194

Genes (9): FLII, GATAD2A, GNB4, KDELR1, PRRC2A, SNX17, SPEN, SPTLC2, TTC7A
Column: 13293_2024_588_MOESM3_ESM.xlsx-female_blood-Unnamed_195

Genes (9): CBL, ERP29, FBXO21, FLNA, KMT2D, MED24, MRPL17, RNF125, USP31
Column: 13293_2024_588_MOESM3_ESM.xlsx-female_blood-Unnamed_196

Genes (9): AKAP1, AREL1, C17orf75, CKAP4, FNBP1, FOLR1, SSH3, SURF6, USP37
Column: 13293_2024_588_MOESM3_ESM.xlsx-female_blood-Unnamed_197

Genes (9): AFAP1, CDK19, COLQ, ERAP2, FUS, LZTR1, PTCD3, TMED10, UBAP2L
Column: 13293_2024_588_MOESM3_ESM.xlsx-female_blood-Unnamed_198

Genes (9): ARL6IP1, ATF7, GALNT2, GOLPH3, MRC2, RBM28, TMEM168, ULK1, ZNF22
Column: 13293_2024_588_MOESM3_ESM.xlsx-female_blood-Unnamed_199

Genes (9): DUS1L, GCNT1, GNPNAT1, GPR45, OTUD3, PIM2, RANBP3, TBCCD1, TNFSF15
Column: 13293_2024_588_MOESM3_ESM.xlsx-female_blood-Unnamed_200

Genes (9): ANGPTL2, HNRNPUL1, LARP1, MADD, MKNK2, MRPS10, OTUB2, SMC4, XYLT2
Column: 13293_2024_588_MOESM3_ESM.xlsx-female_blood-Unnamed_201

Genes (9): FBXO2, GJC1, GSR, KHSRP, KLHL11, PRDM4, PUM2, ZMAT3, ZNF655
Column: 13293_2024_588_MOESM3_ESM.xlsx-female_blood-Unnamed_202

Genes (9): ADNP, ELP2, GIGYF1, HNRNPD, MYO1F, SLC25A12, TNIP1, ZNF426, ZWINT
Column: 13293_2024_588_MOESM3_ESM.xlsx-female_blood-Unnamed_203

Genes (9): CDC37, CHERP, GABARAPL1, HAUS3, HNRNPU, NUCKS1, RNASET2, TRIM66, VPS53
Column: 13293_2024_588_MOESM3_ESM.xlsx-female_blood-Unnamed_204

Genes (9): ANP32B, DSTYK, EIF3A, FSTL1, HOXA9, LRRC2, NEIL1, PPP6R1, TMEM74B
Column: 13293_2024_588_MOESM3_ESM.xlsx-female_blood-Unnamed_205

Genes (9): AHCYL1, DNAJA1, DNAJC16, NKAP, PHC3, SIN3A, STX16, SYNJ2BP, WDR6
Column: 13293_2024_588_MOESM3_ESM.xlsx-female_blood-Unnamed_206

Genes (9): AKAP13, BRSK2, DNAJB1, GRID1, IMPACT, PANK3, SLC25A28, TIPARP, WDR3
Column: 13293_2024_588_MOESM3_ESM.xlsx-female_blood-Unnamed_207

Genes (9): BAZ1B, HPS5, IL17RB, RAB34, SYNPO2L, TNC, TOR1AIP1, WDR6, ZWILCH
Column: 13293_2024_588_MOESM3_ESM.xlsx-female_blood-Unnamed_208

Genes (9): DDX42, ITGB1, NOL10, PLXNA3, SEC63, SLCO1B3, SMC3, STK40, SZRD1
Column: 13293_2024_588_MOESM3_ESM.xlsx-female_blood-Unnamed_209

Genes (9): BARHL1, DDX42, GNL3, GTPBP3, KRT19, NID2, RABEP1, RBM22, ZNF556
Column: 13293_2024_588_MOESM3_ESM.xlsx-female_blood-Unnamed_210

Genes (9): AFF4, ATF5, CYSLTR2, DYRK1B, LGALS3BP, PPP1R15B, RADIL, SLC35F5, SPEN
Column: 13293_2024_588_MOESM3_ESM.xlsx-female_blood-Unnamed_211

Genes (9): DEDD, EDEM3, LLGL1, MAT2B, PAIP2B, SSH2, USP33, VASH1, WDR12
Column: 13293_2024_588_MOESM3_ESM.xlsx-female_blood-Unnamed_212

Genes (9): ANKRD11, CPEB3, KLHL15, LNPEP, MFHAS1, MTA3, SETX, UBE3B, ZNF701
Column: 13293_2024_588_MOESM3_ESM.xlsx-female_blood-Unnamed_213

Genes (9): CYTH3, LSAMP, MYCBP2, PHLDB2, RBM15B, SEC31A, YIPF5, ZNF83, ZSWIM5
Column: 13293_2024_588_MOESM3_ESM.xlsx-female_blood-Unnamed_214

Genes (9): BTBD3, C1orf50, CD46, DCTN4, LARP4B, LMAN2L, METTL2B, TAOK2, ZNF700
Column: 13293_2024_588_MOESM3_ESM.xlsx-female_blood-Unnamed_215

Genes (9): ARL6IP1, DHX30, GSTO1, KMT2A, MBD6, SACK1D, SLC7A6OS, UTP6, ZDHHC2
Column: 13293_2024_588_MOESM3_ESM.xlsx-female_blood-Unnamed_216

Genes (9): CCT5, EIF5A2, HNRNPM, LAPTM4A, NT5C3A, NUP210, PDZD8, TSPAN14, ZDHHC16
Column: 13293_2024_588_MOESM3_ESM.xlsx-female_blood-Unnamed_217

Genes (9): AGPAT4, DCUN1D3, FAM167B, IQCE, KLF3, LONP2, NPTX1, PAXIP1, SNPH
Column: 13293_2024_588_MOESM3_ESM.xlsx-female_blood-Unnamed_218

Genes (9): BDH2, NT5C2, PEG3, RAB11FIP4, SIRPA, SPATA2, TNPO3, UBR5, YIPF4
Column: 13293_2024_588_MOESM3_ESM.xlsx-female_blood-Unnamed_219

Genes (9): ADAM19, ANAPC7, ARL6IP6, ATXN7L3, BRMS1L, DAAM1, PFN1, SEC16A, WBP1
Column: 13293_2024_588_MOESM3_ESM.xlsx-female_blood-Unnamed_220

Genes (9): AGTRAP, CLNK, HECA, HOOK3, MED16, MTCH1, PAQR3, SERPINA1, SPEN
Column: 13293_2024_588_MOESM3_ESM.xlsx-female_blood-Unnamed_221

Genes (9): ACTR1B, ANKS6, CAB39, CCDC28A, MIMS2, MSANTD4, PCNP, PLAUR, TMCC1
Column: 13293_2024_588_MOESM3_ESM.xlsx-female_blood-Unnamed_222

Genes (9): AP5B1, ARFRP1, CMPK1, KANK2, MCM8, PLXNA1, RBM34, SALL4, ZBTB9
Column: 13293_2024_588_MOESM3_ESM.xlsx-female_blood-Unnamed_223

Genes (9): ATRN, KDM2B, PHLPP2, PMP2, RAB22A, RASSF3, TENM4, WASF2, ZNF770
Column: 13293_2024_588_MOESM3_ESM.xlsx-female_blood-Unnamed_224

Genes (9): BSDC1, CHAMP1, CNDP1, DCAF7, FNBP1, GATAD2B, IPCEF1, POU2F1, VTI1A
Column: 13293_2024_588_MOESM3_ESM.xlsx-female_blood-Unnamed_225

Genes (9): EEIG1, GJD3, LRRC47, NCOA6, PLXDC2, PPP1R10, RIBC2, STUB1, XKR8
Column: 13293_2024_588_MOESM3_ESM.xlsx-female_blood-Unnamed_226

Genes (9): FIGN, LRRC41, MROH1, MYCBP2, NUFIP2, PRKAA1, RSL1D1, SLC35B4, SLC43A2
Column: 13293_2024_588_MOESM3_ESM.xlsx-female_blood-Unnamed_227

Genes (9): CHERP, ELAPOR1, FBXW2, MTR, PRPF38A, PTPRF, TMEM33, TNRC6B, ZNF362
Column: 13293_2024_588_MOESM3_ESM.xlsx-female_blood-Unnamed_228

Genes (9): GRM2, HYOU1, KDM6B, LSM10, NPTN, PAOX, PYCR1, TXNDC16, VPS13D
Column: 13293_2024_588_MOESM3_ESM.xlsx-female_blood-Unnamed_229

Genes (9): EIF2AK1, GGA3, NKD1, NOP56, ODF4, RAB5B, SETD5, STAMBPL1, ZNF121
Column: 13293_2024_588_MOESM3_ESM.xlsx-female_blood-Unnamed_230

Genes (9): CANX, EFR3A, ENTREP3, PNPT1, RBM4, RBM41, SHROOM3, SLC39A1, TXLNB
Column: 13293_2024_588_MOESM3_ESM.xlsx-female_blood-Unnamed_231

Genes (9): KIF1C, PJA1, PPP6R3, RPL10, RRP36, RTF1, TMEM151A, TNRC6C, UTP20
Column: 13293_2024_588_MOESM3_ESM.xlsx-female_blood-Unnamed_232

Genes (9): CHD2, DESI1, FAM168A, LMLN, RFK, RPL15, RUNDC1, TMED10, ZNF317
Column: 13293_2024_588_MOESM3_ESM.xlsx-female_blood-Unnamed_233

Genes (9): B4GALNT3, ERLIN2, KBTBD6, PLEKHM2, SHMT2, SPCS1, STRBP, ZNF667, ZNF682
Column: 13293_2024_588_MOESM3_ESM.xlsx-female_blood-Unnamed_234

Genes (9): ETNK1, FAM217B, PHPT1, PRRC2C, SRF, WDR6, ZDHHC22, ZNF551, ZNF697
Column: 13293_2024_588_MOESM3_ESM.xlsx-female_blood-Unnamed_235

Genes (9): AKAP11, RRAGC, SLC5A12, SNX10, SYNE2, SYT1, TCTN1, THUMPD1, ZNF799
Column: 13293_2024_588_MOESM3_ESM.xlsx-female_blood-Unnamed_236

Genes (9): ATXN2L, CHMP1A, MYLK3, NUP210, PDF, PLD6, TNF, TNPO2, ZNF407
Column: 13293_2024_588_MOESM3_ESM.xlsx-female_blood-Unnamed_237

Genes (9): ATL2, CCT3, COPG1, DCAF8, HNRNPF, MAP7D1, RPRD2, SLC25A51, ZSCAN22
Column: 13293_2024_588_MOESM3_ESM.xlsx-female_blood-Unnamed_238

Genes (9): BAHD1, IPO9, MAGEB10, MGA, PEX26, SH3GLB1, SUSD1, TTC3, ZNF561
Column: 13293_2024_588_MOESM3_ESM.xlsx-female_blood-Unnamed_239

Genes (9): AEN, CDC50A, DHX30, FKBP15, GOLM1, SRRM4, SYAP1, SYK, UBE2L3
Column: 13293_2024_588_MOESM3_ESM.xlsx-female_blood-Unnamed_240

Genes (9): ACIN1, BFAR, C11orf68, GTF3C6, SIN3B, TBC1D15, TBPL2, XRCC1, ZNF83
Column: 13293_2024_588_MOESM3_ESM.xlsx-female_blood-Unnamed_241

Genes (9): GTF2H5, IFFO2, PLEKHG2, SF1, SPEN, TIRAP, VPS39, ZC3H15, ZNF107
Column: 13293_2024_588_MOESM3_ESM.xlsx-female_blood-Unnamed_242

Genes (9): ATXN1L, CDCP1, ESYT1, FAM43B, HDAC8, SUCO, TBC1D2B, TMEM132B, ZNF711
Column: 13293_2024_588_MOESM3_ESM.xlsx-female_blood-Unnamed_243

Genes (9): ANAPC7, ASH1L, ATG13, DIS3L, LPIN3, MKKS, PRRC2A, TNRC6B, UBR4
Column: 13293_2024_588_MOESM3_ESM.xlsx-female_blood-Unnamed_244

Genes (9): ARHGEF12, CDC42SE1, COX20, DDX39B, HIC2, LHX5, PDCL3, SLC6A8, UBE2J1
Column: 13293_2024_588_MOESM3_ESM.xlsx-female_blood-Unnamed_245

Genes (9): ANKFY1, ATG9A, DPYSL5, EIF5A, GINM1, GPATCH8, LARP1, SERPINA4, SLC39A7
Column: 13293_2024_588_MOESM3_ESM.xlsx-female_blood-Unnamed_246

Genes (9): DOK3, ELOVL6, FEM1C, KDM6B, KMT2D, RSF1, SPECC1L, THEM4, UBXN11
Column: 13293_2024_588_MOESM3_ESM.xlsx-female_blood-Unnamed_247

Genes (9): ADNP, ANKRD9, CCDC47, HAUS3, KCNQ5, LRRC3C, MDN1, NRIP1, SIX4
Column: 13293_2024_588_MOESM3_ESM.xlsx-female_blood-Unnamed_248

Genes (9): CCNL1, CDC73, CDK16, CSNK1G1, EXOC7, NCS1, ONECUT3, TPRG1L, USP9X
Column: 13293_2024_588_MOESM3_ESM.xlsx-female_blood-Unnamed_249

Genes (9): ALG9, CAMTA2, KHNYN, PHTF2, RIPK4, RNF19B, RYBP, SP9, STX16
Column: 13293_2024_588_MOESM3_ESM.xlsx-female_blood-Unnamed_250

Genes (9): AGMAT, ANLN, BANP, BECN1, FITM2, GAN, SF3B3, THOC2, UBR4
Column: 13293_2024_588_MOESM3_ESM.xlsx-female_blood-Unnamed_251

Genes (9): APCDD1, ARHGEF12, CBX6, CCRL2, CLK4, CLMP, KLHL28, SRSF9, YIPF6
Column: 13293_2024_588_MOESM3_ESM.xlsx-female_blood-Unnamed_252

Genes (9): ALKBH1, CBX5, GATAD2A, LARP1, NUFIP2, PITPNM3, THSD4, VAPB, ZNF417
Column: 13293_2024_588_MOESM3_ESM.xlsx-female_blood-Unnamed_253

Genes (9): DIRAS1, DYNLL2, MED13L, MIB1, NOL10, SEMA4C, SQSTM1, TRAM1, ZNF664
Column: 13293_2024_588_MOESM3_ESM.xlsx-female_blood-Unnamed_254

Genes (9): ABCB9, ATAT1, EXD3, LRRC8B, PPP4R2, PRP4K, SSTR3, TAOK1, TNFRSF8
Column: 13293_2024_588_MOESM3_ESM.xlsx-female_blood-Unnamed_255

Genes (9): CBX6, CKB, MRM3, NIPAL1, PAPSS1, POFUT1, TMEM132A, TMEM181, TRMT2B
Column: 13293_2024_588_MOESM3_ESM.xlsx-female_blood-Unnamed_256

Genes (8): ARFGEF3, CNKSR3, KMT2C, LAMTOR1, PKMYT1, SRRM2, TCEA2, WWC2
Column: 13293_2024_588_MOESM3_ESM.xlsx-female_blood-Unnamed_257

Genes (9): DDAH2, FAM120AOS, FASTKD4, FKBP10, PATJ, PTCD3, RBFOX2, TFAM, ZNF556
Column: 13293_2024_588_MOESM3_ESM.xlsx-female_blood-Unnamed_258

Genes (9): ATG3, ATIC, DGKH, LINS1, MAPKAPK2, MRPL20, NUP62, RAB3GAP2, VWA7
Column: 13293_2024_588_MOESM3_ESM.xlsx-female_blood-Unnamed_259

Genes (8): ATG2B, DMWD, FBXL6, MEAF6, SH3BP4, TAOK2, ZNF320, ZNF611
Column: 13293_2024_588_MOESM3_ESM.xlsx-female_blood-Unnamed_260

Genes (9): ARSL, BSDC1, FAHD1, FKBP8, KLHL3, SEC24C, SLC23A2, UBE2Z, UBXN2A
Column: 13293_2024_588_MOESM3_ESM.xlsx-female_blood-Unnamed_261

Genes (9): AFG2A, ATXN10, CEP97, DNAL1, EXD2, PALM2AKAP2, SLC30A9, TIMM13, VGLL4
Column: 13293_2024_588_MOESM3_ESM.xlsx-female_blood-Unnamed_262

Genes (9): ATP5MF-PTCD1, BLTP2, CCT4, CHORDC1, DYNC2H1, POFUT4, RBM41, TMEM184B, ZNF594
Column: 13293_2024_588_MOESM3_ESM.xlsx-female_blood-Unnamed_263

Genes (9): DCAF12, HARS1, NPTN, PHACTR2, SHCBP1, SLC2A1, SLC9A7, TBC1D22B, ZNF384
Column: 13293_2024_588_MOESM3_ESM.xlsx-female_blood-Unnamed_264

Genes (9): ATAD5, CDC50A, EIF3K, HSPA8, RHPN2, RNF19A, TLNRD1, TOX4, TRIM65
Column: 13293_2024_588_MOESM3_ESM.xlsx-female_blood-Unnamed_265

Genes (9): ALG3, CALHM5, DOCK7, FAHD1, KLHL4, SGSM3, SLC37A2, ZDHHC5, ZIC2
Column: 13293_2024_588_MOESM3_ESM.xlsx-female_blood-Unnamed_266

Genes (9): APH1B, ATL3, BRD7, CEP250, PSME3, SRARP, SSH2, TPCN2, TULP4
Column: 13293_2024_588_MOESM3_ESM.xlsx-female_blood-Unnamed_267

Genes (9): ANKRD11, CCDC9B, CCNL1, CHRFAM7A, DNAL1, FOXK1, GRHPR, STX6, TSLIG3A
Column: 13293_2024_588_MOESM3_ESM.xlsx-female_blood-Unnamed_268

Genes (9): LONP2, PALM2AKAP2, PKN3, PRRC2B, RSBN1L, UPF2, ZNF248, ZNF267, ZNF468
Column: 13293_2024_588_MOESM3_ESM.xlsx-female_blood-Unnamed_269

Genes (8): CD2BP2, FAR1, MCOLN2, MYLK3, P2RY10, RAB22A, TNPO2, UBXN7
Column: 13293_2024_588_MOESM3_ESM.xlsx-female_blood-Unnamed_270

Genes (9): AMDHD2, DLL1, DSEL, GIGYF2, PCSK9, PLXDC2, SEMA3C, ZNF232, ZNF512B
Column: 13293_2024_588_MOESM3_ESM.xlsx-female_blood-Unnamed_271

Genes (9): CRYL1, GK5, IMP4, KLHDC10, NOC2L, NUFIP2, SMC1A, TMEM87B, YME1L1
Column: 13293_2024_588_MOESM3_ESM.xlsx-female_blood-Unnamed_272

Genes (9): ANKS4B, CDK6, CIC, DMKN, FBXW2, KLHL42, PPP1R15B, SEC24A, UBAP1
Column: 13293_2024_588_MOESM3_ESM.xlsx-female_blood-Unnamed_273

Genes (9): COL27A1, DESI2, DNAJC27, FAM177A1, MAN1A2, NRAS, PHF12, SACS, TIRAP
Column: 13293_2024_588_MOESM3_ESM.xlsx-female_blood-Unnamed_274

Genes (9): BTBD9, GTSE1, ISYNA1, PABPC1, PRRT3, RRAGD, TMED10, TSR2, VCF1
Column: 13293_2024_588_MOESM3_ESM.xlsx-female_blood-Unnamed_275

Genes (9): AKIRIN2, ARL10, DDX5, ENPP5, FERMT2, GHITM, MBD3, XKR4, ZNF700
Column: 13293_2024_588_MOESM3_ESM.xlsx-female_blood-Unnamed_276

Genes (9): AFF4, ELOVL5, FGFRL1, GINM1, ILDR1, NXPE3, OSBPL7, RAB31, ZNF70
Column: 13293_2024_588_MOESM3_ESM.xlsx-female_blood-Unnamed_277

Genes (9): CHTF18, CRLS1, CYP27C1, G3BP1, PALD1, SLC35D2, TJAP1, VWA1, ZNF641
Column: 13293_2024_588_MOESM3_ESM.xlsx-female_blood-Unnamed_278

Genes (9): ABCB5, BRPF3, C17orf75, CPNE3, GATAD2A, OSBPL9, TANGO6, TMEM170A, TRIOBP
Column: 13293_2024_588_MOESM3_ESM.xlsx-female_blood-Unnamed_279

Genes (9): ATL2, BSDC1, CCND1, LRIG3, RER1, SLC39A1, VSIG1, ZNF543, ZNF768
Column: 13293_2024_588_MOESM3_ESM.xlsx-female_blood-Unnamed_280

Genes (9): EEPD1, EIF3K, FRMD6, GARIN1A, NUCKS1, PACSIN2, SEC61A2, SLC7A1, ZNF440
Column: 13293_2024_588_MOESM3_ESM.xlsx-female_blood-Unnamed_281

Genes (9): BTG2, CCDC14, FKBP9, IRGQ, MAT2B, PTCHD3, TC2N, VPS13D, ZDHHC18
Column: 13293_2024_588_MOESM3_ESM.xlsx-female_blood-Unnamed_282

Genes (9): DDX31, GABPB2, HIPK2, MSI2, PDAP1, PYGO2, SETD5, SOCS5, ZNF829
Column: 13293_2024_588_MOESM3_ESM.xlsx-female_blood-Unnamed_283

Genes (9): BRI3BP, MATR3, MOB1A, NABP1, PHLDA1, PSAT1, SAMD5, SHE, TEX261
Column: 13293_2024_588_MOESM3_ESM.xlsx-female_blood-Unnamed_284

Genes (9): CISD2, NDUFAF6, OCIAD2, SBNO2, SFPQ, SLC16A14, SLC39A3, SPATS2, YOD1
Column: 13293_2024_588_MOESM3_ESM.xlsx-female_blood-Unnamed_285

Genes (9): BORA, C6orf132, C6orf141, CEBPA, IPO9, RC3H1, SACM1L, TNPO2, TTC39B
Column: 13293_2024_588_MOESM3_ESM.xlsx-female_blood-Unnamed_286

Genes (9): CCDC71L, GREB1L, IL10RB, MAPRE1, SREK1, TMEM109, ZBTB21, ZNF367, ZNF395
Column: 13293_2024_588_MOESM3_ESM.xlsx-female_blood-Unnamed_287

Genes (9): FBXO45, GEMIN4, KDM2A, LYN, PCDHGC4, PHF19, RAB40A, WDR26, ZNF620
Column: 13293_2024_588_MOESM3_ESM.xlsx-female_blood-Unnamed_288

Genes (9): ADAM9, CDC42SE1, GGT7, HIPK1, MCTS1, PUS1, XPO7, ZBTB7B, ZNF480
Column: 13293_2024_588_MOESM3_ESM.xlsx-female_blood-Unnamed_289

Genes (9): B4GALNT4, COASY, JUN, NAA20, NCOA6, PSMB9, TULP4, UNC5B, ZNF417
Column: 13293_2024_588_MOESM3_ESM.xlsx-female_blood-Unnamed_290

Genes (9): ASPNAT, ATP8B3, EMC1, ERGIC2, G6PC1, NDFIP1, OTUD1, TWSG1, WIPF1
Column: 13293_2024_588_MOESM3_ESM.xlsx-female_blood-Unnamed_291

Genes (9): INTS5, KIF1B, NOTCH2, OGT, REV1, SLC16A9, TTR, ZNF555, ZNFX1
Column: 13293_2024_588_MOESM3_ESM.xlsx-female_blood-Unnamed_292

Genes (9): CUL9, DTX3L, GALNT7, IRAK1, LRRC47, REEP3, RPS19, TMX1, UROS
Column: 13293_2024_588_MOESM3_ESM.xlsx-female_blood-Unnamed_293

Genes (9): ANP32E, BRWD1, BTLA, DCUN1D4, EEF1D, FOXK1, PDE6A, ZFP36, ZNF512B
Column: 13293_2024_588_MOESM3_ESM.xlsx-female_blood-Unnamed_294

Genes (9): IPMK, LAS1L, MPZ, SH3D19, SLC35D1, TAOK1, TBP, TMEM106B, ZNF414
Column: 13293_2024_588_MOESM3_ESM.xlsx-female_blood-Unnamed_295

Genes (9): CEP68, EPPK1, GRAMD1A, HELB, MCOLN2, NQO2, PPP1R12C, SNRNP48, TYMS
Column: 13293_2024_588_MOESM3_ESM.xlsx-female_blood-Unnamed_296

Genes (9): AKT2, BCL9L, CHD8, GUCD1, PDE4C, PSME4, TMEM65, VPS13C, ZNF7
Column: 13293_2024_588_MOESM3_ESM.xlsx-female_blood-Unnamed_297

Genes (9): AGO1, CHAMP1, MCMDC2, MRPL37, RBAK, RPL34, RPRD2, SNX25, TOR4A
Column: 13293_2024_588_MOESM3_ESM.xlsx-female_blood-Unnamed_298

Genes (9): CENPM, PILRB, RAP2C, RNF43, SET, SETD3, SMG6, UBXN2A, ZBED5
Column: 13293_2024_588_MOESM3_ESM.xlsx-female_blood-Unnamed_299

Genes (9): BICD2, CBX2, CLN6, GLI3, GNAI2, OLFML2A, SF3B1, SNU13, TRPV4
Column: 13293_2024_588_MOESM3_ESM.xlsx-female_blood-Unnamed_300

Genes (9): GP2, KIF13B, LMNB2, MRPS14, PEX2, PHIP, POFUT4, SOCS7, TNRC6A
Column: 13293_2024_588_MOESM3_ESM.xlsx-female_blood-Unnamed_301

Genes (9): AACS, ESYT1, FYRD1, GGCX, KMT2B, MOG, SLC39A8, SOBP, ZNF48
Column: 13293_2024_588_MOESM3_ESM.xlsx-female_blood-Unnamed_302

Genes (9): ADARB1, LARP1, NUCKS1, PCNX2, PRPF38B, RECQL5, SSH2, TET3, TRIM72
Column: 13293_2024_588_MOESM3_ESM.xlsx-female_blood-Unnamed_303

Genes (9): AEN, FBXO47, ICE1, LRRC8D, MIDN, PARP1, SIRT5, ST8SIA6, TVP23C
Column: 13293_2024_588_MOESM3_ESM.xlsx-female_blood-Unnamed_304

Genes (9): ALAD, BRD9, IBA57, RAPH1, SELENOH, SLC25A36, SLC35A3, ZNF584, ZNF598
Column: 13293_2024_588_MOESM3_ESM.xlsx-female_blood-Unnamed_305

Genes (9): ALDH3A2, ANKRD40, APPL2, BRD4, MARCKSL1, MYPOP, NAPRT, PDE12, PLIN5
Column: 13293_2024_588_MOESM3_ESM.xlsx-female_blood-Unnamed_306

Genes (9): APEH, ARHGAP12, ATP5MJ, CD2AP, DDX19B, REEP3, SETD5, YIPF2, ZNF772
Column: 13293_2024_588_MOESM3_ESM.xlsx-female_blood-Unnamed_307

Genes (9): AHNAK, CDNF, KPNA6, OGA, SH3KBP1, SPATA13, TRIM23, YOD1, ZNF641
Column: 13293_2024_588_MOESM3_ESM.xlsx-female_blood-Unnamed_308

Genes (9): CACNA2D1, CARD14, CYB5R5, DOCK10, FKBP8, GATD3, RAVER1, SMAGP, TMED4
Column: 13293_2024_588_MOESM3_ESM.xlsx-female_blood-Unnamed_309

Genes (9): AARS1, CCSAP, CD8A, CHAC1, GK5, HIF1AN, ITPRIPL2, MTCH1, VSTM4
Column: 13293_2024_588_MOESM3_ESM.xlsx-female_blood-Unnamed_310

Genes (9): CHUK, GCC1, GPR155, NIPBL, NPLOC4, SORBS1, STEAP2, TPRG1L, YARS1
Column: 13293_2024_588_MOESM3_ESM.xlsx-female_blood-Unnamed_311

Genes (9): ATP13A3, BCL9L, CISH, DIPK1B, FAM229B, IQGAP3, PCID2, POLR1A, UNKL
Column: 13293_2024_588_MOESM3_ESM.xlsx-female_blood-Unnamed_312

Genes (9): AP2S1, ATAD3C, EMC3, HECTD3, NARF, NRCAM, SPRYD4, WDR36, ZSWIM9
Column: 13293_2024_588_MOESM3_ESM.xlsx-female_blood-Unnamed_313

Genes (9): ASH1L, CLIC1, DNAJC28, ECPAS, ENPP2, NPTN, PTGR3, RPAP3, UBLCP1
Column: 13293_2024_588_MOESM3_ESM.xlsx-female_blood-Unnamed_314

Genes (8): BRPF3, DYNC1H1, EDC3, RNF114, SERPINB7, TMEM145, TRIM40, UEVLD
Column: 13293_2024_588_MOESM3_ESM.xlsx-female_blood-Unnamed_315

Genes (8): DSC2, HIPK2, HYCC2, LIMD2, RNF20, SIRPA, ZC2HC1C, ZNF706
Column: 13293_2024_588_MOESM3_ESM.xlsx-female_blood-Unnamed_316

Genes (8): ARL10, ASXL3, ECT2, GTPBP10, HAPSTR1, STK35, UGGT1, UNK
Column: 13293_2024_588_MOESM3_ESM.xlsx-female_blood-Unnamed_317

Genes (8): AGPAT3, C1orf21, EEF2, RPL7L1, SESN3, SLC25A45, STRN3, UBQLN1
Column: 13293_2024_588_MOESM3_ESM.xlsx-female_blood-Unnamed_318

Genes (8): EFNB2, ITM2C, LIN9, NADK2, PRDM11, THAP6, TNPO2, ZNF682
Column: 13293_2024_588_MOESM3_ESM.xlsx-female_blood-Unnamed_319

Genes (8): BBX, CDT1, EIF4EBP2, MMAB, MYEF2, PIK3R3, PLEKHM3, PPTC7
Column: 13293_2024_588_MOESM3_ESM.xlsx-female_blood-Unnamed_320

Genes (8): ANKRD42, APH1A, EIF4G1, FAM167A, HAUS2, PNPLA2, VWC2L, ZNF721
Column: 13293_2024_588_MOESM3_ESM.xlsx-female_blood-Unnamed_321

Genes (8): ATXN7L3B, EN2, PRR14L, RAB34, RDH11, REXO4, WIPF3, ZNF678
Column: 13293_2024_588_MOESM3_ESM.xlsx-female_blood-Unnamed_322

Genes (8): ATP13A1, FLNB, KLF3, SLC6A15, SMTNL2, STK40, STRN3, UBN2
Column: 13293_2024_588_MOESM3_ESM.xlsx-female_blood-Unnamed_323

Genes (8): ACOT13, FLNC, MTX3, PAN3, PRADC1, RALGAPB, TNFRSF12A, ZNF419
Column: 13293_2024_588_MOESM3_ESM.xlsx-female_blood-Unnamed_324

Genes (8): GABBR1, LRCH1, MED7, PTCHD3, TNRC18, UBR5, VANGL2, ZNF326
Column: 13293_2024_588_MOESM3_ESM.xlsx-female_blood-Unnamed_325

Genes (8): ARMCX3, ENDOV, GAPDH, GLYR1, RBM43, RGMB, TTC7A, ZNF554
Column: 13293_2024_588_MOESM3_ESM.xlsx-female_blood-Unnamed_326

Genes (8): CDH18, GLO1, MBD3, MYOZ3, PLEKHA8, RPL7L1, VGLL3, ZNF490
Column: 13293_2024_588_MOESM3_ESM.xlsx-female_blood-Unnamed_327

Genes (7): GNAS, LAMTOR4, LMNB2, RNF103, SLC38A2, TAOK1, TTC6
Column: 13293_2024_588_MOESM3_ESM.xlsx-female_blood-Unnamed_328

Genes (8): C1orf198, CNTN4, EP400, GRB2, ORAI2, POLN, RBFOX1, RBM12B
Column: 13293_2024_588_MOESM3_ESM.xlsx-female_blood-Unnamed_329

Genes (8): CNBP, IRF2BP2, MAP4K4, MBTD1, MSH6, MYH7B, PIM3, UBASH3B
Column: 13293_2024_588_MOESM3_ESM.xlsx-female_blood-Unnamed_330

Genes (8): COX7C, HELLS, NAV1, NDUFS7, PEX26, RNF213, SNRK, ZBTB8A
Column: 13293_2024_588_MOESM3_ESM.xlsx-female_blood-Unnamed_331

Genes (8): CREM, HMGB2, LILRA2, MIDN, RNF43, TMEM239, USP37, ZNF704
Column: 13293_2024_588_MOESM3_ESM.xlsx-female_blood-Unnamed_332

Genes (8): BRD2, GPR107, HLF, HNRNPD, HSBP1, KIFC2, PRR23A, TMEM248
Column: 13293_2024_588_MOESM3_ESM.xlsx-female_blood-Unnamed_333

Genes (8): BOD1, HOXA13, ITPKB, LAX1, LRRC8D, MCTS1, SLC4A4, SRPRB
Column: 13293_2024_588_MOESM3_ESM.xlsx-female_blood-Unnamed_334

Genes (8): APOE, HOXB3, PPP2CA, SLC25A19, TMEM259, TXNDC5, UBR7, ZNF841
Column: 13293_2024_588_MOESM3_ESM.xlsx-female_blood-Unnamed_335

Genes (8): APOL1, ARMC1, GUF1, HOXB9, MIDEAS, NME1, TTN, ZBTB44
Column: 13293_2024_588_MOESM3_ESM.xlsx-female_blood-Unnamed_336

Genes (8): EIF3D, FKBP10, GART, MBD6, SEC61A2, TMEM67, TNC, ZNF90
Column: 13293_2024_588_MOESM3_ESM.xlsx-female_blood-Unnamed_337

Genes (8): BCORL1, BTAF1, ERCC1, INSR, LRRC42, MOB1A, NEURL1B, P4HB
Column: 13293_2024_588_MOESM3_ESM.xlsx-female_blood-Unnamed_338

Genes (8): CBS, CHTF18, IREB2, LGR4, MED21, NDOR1, PDZD8, RPL23A
Column: 13293_2024_588_MOESM3_ESM.xlsx-female_blood-Unnamed_339

Genes (8): DNAJA4, GM2A, GRK6, ITPR1, MRPS14, SHISA9, SLC38A10, TXNL1
Column: 13293_2024_588_MOESM3_ESM.xlsx-female_blood-Unnamed_340

Genes (8): ALDH1B1, KIF13A, LIFR, PLXNA3, SLC25A25, TBC1D20, TM9SF2, ZNF566
Column: 13293_2024_588_MOESM3_ESM.xlsx-female_blood-Unnamed_341

Genes (8): AMER1, AVPR1A, BTBD2, LIG1, LIN7B, MFAP3L, NMT2, RNF222
Column: 13293_2024_588_MOESM3_ESM.xlsx-female_blood-Unnamed_342

Genes (8): CYP1A2, LSS, MTCL2, NPLOC4, POC1A, SSBP4, XYLT2, ZMYM4
Column: 13293_2024_588_MOESM3_ESM.xlsx-female_blood-Unnamed_343

Genes (8): CPNE8, CYP4F3, IBA57, LYRM4, MAP7D1, MRPS25, PRPF8, SMAD3
Column: 13293_2024_588_MOESM3_ESM.xlsx-female_blood-Unnamed_344

Genes (8): CANX, ELF2, GIGYF1, IPO9, KRT80, RPL35A, SMAD9, TIPE1
Column: 13293_2024_588_MOESM3_ESM.xlsx-female_blood-Unnamed_345

Genes (8): CELF1, FBXO22, FNDC3B, KLK2, LSM14B, MAP4, NDC1, TMIGD2
Column: 13293_2024_588_MOESM3_ESM.xlsx-female_blood-Unnamed_346

Genes (8): CRTC3, FNDC5, IQCC, MAZ, NOMO3, PAIP2, SIK1, ZNF318
Column: 13293_2024_588_MOESM3_ESM.xlsx-female_blood-Unnamed_347

Genes (8): ASF1B, LONRF2, MDM2, R3HDM2, RMND5A, UNKL, VHLL, ZNF430
Column: 13293_2024_588_MOESM3_ESM.xlsx-female_blood-Unnamed_348

Genes (8): CNTROB, LARP7, MKI67, PAG1, RAPH1, TRIM65, ZNF347, ZYG11A
Column: 13293_2024_588_MOESM3_ESM.xlsx-female_blood-Unnamed_349

Genes (8): KMT2A, PECR, PIKFYVE, PNISR, PYURF, SPATA13, ZBTB10, ZNF835
Column: 13293_2024_588_MOESM3_ESM.xlsx-female_blood-Unnamed_350

Genes (8): ASH1L, BHMT2, GOSR1, MTHFD1, PCYOX1L, SVIP, WSB1, ZNF146
Column: 13293_2024_588_MOESM3_ESM.xlsx-female_blood-Unnamed_351

Genes (8): ATP6V1D, C3orf38, COXFA4L2, FBXO47, NDUFB2, SEMA3E, SENP6, YIPF2
Column: 13293_2024_588_MOESM3_ESM.xlsx-female_blood-Unnamed_352

Genes (8): AHNAK, CMC2, FAM184A, HRNR, KLHL17, NKTR, RBM7, ZDHHC8
Column: 13293_2024_588_MOESM3_ESM.xlsx-female_blood-Unnamed_353

Genes (8): COQ7, IRAK1BP1, KLHL42, LRP12, MAST4, NUCB2, TRIAP1, ZNF426
Column: 13293_2024_588_MOESM3_ESM.xlsx-female_blood-Unnamed_354

Paper: PMC10832236 (part 2 of 9)
